Source: Rummagene, which extracts columns of genes from supplementary tables. Genes are given as human symbols even where the study used another organism, and not in the table's order.

Genes (5): PLA1A, P2RY10, GPR34, GAPDH, GPR174
Column: ijms-22-12685.nxml--Unnamed_0
Caption: into cDNA with EcoDry premix. Semi-quantitative RT-PCR was conducted using human oligo primer sequences (**Table 1**)  List of primers used in this workGAPDHPLA1APair 2GPR34Pair 3GPR174P2RY10

Paper: PMC8657932
